Gene lists read by software from the paper's tables and supplementary files (Rummagene). Names were converted to human gene symbols, whatever the organism studied; row order is not kept.

Genes (5): WHR1 PRB3 MSH5 BAG6 GPANK1
Column: 12866_2021_2241_MOESM1_ESM.docx-1-Group
Caption: The overlapping peptides library of the S protein and the convalescent sera of COVID-**1**  Additional file 1. Further data are available as Supplementary Material. Table S1. Sequence and position of peptide. Table S2. Peptides sequence of overlapping peptide pool. Figure S1. The correlation analyses of neutralizing antibody titre with antibody level of S14P5 and S21P2. Figure S2. Program for screening of positive peptides

Paper: PMC8234764
